Paper: PMC6933893
Source: Rummagene, which extracts columns of genes from supplementary tables. Genes are given as human symbols even where the study used another organism, and not in the table's order.

Column: 12859_2019_Article_3300.nxml--Gene
Caption: models to identify the top 20 SNPs. We report these 20 SNPs in Table **3**  Top 20 SNPs reported by the Deep Mixed Model that are associated with Alzheimer’s diseaseFRS2TMEM94ARNTL2ASTN2N4BP2L2GIMAP2SCN8AMYRIPPDE12SPTBN4
Genes (10): CELSR3 RPS6KA5 ACTR2 TTLL5 ZKSCAN5 RPGRIP1L SCN1A NIN UAP1L1 SYNDIG1

Column: 12859_2019_Article_3300.nxml--Gene_1
Genes (10): SPTBN4 GIMAP2 PDE12 FRS2 MYRIP SCN8A TMEM94 ASTN2 N4BP2L2 BMAL2
